Paper: PMC6635373 (part 1 of 2)
Gene lists read by software from the paper's tables and supplementary files (Rummagene). Names were converted to human gene symbols, whatever the organism studied; row order is not kept.

Column: 41467_2019_11004_MOESM4_ESM.xlsx-TOP_DIRECT_SNPs-GENE
Caption: we first analyzed GWAS data from a large cohort of AH patients (N = **3**)  Supplementary Data 3
Genes (17): E2F1, NR4A2, HNF1A, HNF4A, ARNT, NFIL3, HIF1A, REL, NR3C1, NFKB1, FOXA1, TP53, TCF3, RXRA, FOXF2, PPARG, STAT1

Column: 41467_2019_11004_MOESM4_ESM.xlsx-TOP_IMPUTED_SNPs-GENE; 41467_2019_11004_MOESM4_ESM.xlsx-GENE_TESTS-GENE; 41467_2019_11004_MOESM4_ESM.xlsx-GENE_TESTS-SYMBOL
Caption: we first analyzed GWAS data from a large cohort of AH patients (N = **3**)  Supplementary Data 3
Genes (20): RXRA, REL, SP1, HNF1A, TP53, PPARG, HNF4A, FOXF2, NFKB1, NR3C1, NFIL3, TCF3, HIF1A, FOXA1, NR4A2, ARNT, E2F1, SRF, RELA, STAT1

Column: 41467_2019_11004_MOESM3_ESM.xlsx-Argemi_et_al_Suppl_Table_3-Early_vs_Normal
Caption: of liver RNA sequencing (RNA-seq) data from a large series of patients (N = 9**2**)  Supplementary Data 2
Genes (28): RELA, FOS, KLF4, SP1, NR3C1, STAT1, FOXA2, FOXF2, HNF4A, FOXA1, REL, SRF, TP53, TCF3, GFI1, NFKB1, MYB, JUN, ELK1, E2F1, HNF1A, NFIL3, NR4A2, STAT3, HIF1A, PPARG, EGR1, ARNT

Column: 41467_2019_11004_MOESM3_ESM.xlsx-Argemi_et_al_Suppl_Table_3-Unnamed_1
Caption: of liver RNA sequencing (RNA-seq) data from a large series of patients (N = 9**2**)  Supplementary Data 2
Genes (18): HNF4A, NR3C1, SP1, TF, TP53, JUN, ELK1, REL, NFKB1, FOXF2, NFIL3, HNF1A, NR4A2, RELA, FOXA1, SRF, E2F1, STAT1

Column: 41467_2019_11004_MOESM2_ESM.xlsx-Profile_9-Unnamed_2
Caption: patients (N = 92) with different disease stages including normal liver (Normal, N = **1**)  Supplementary Data 1
Genes (642): SMIM9, PDILT, PER3, MRPL11, CCDC158, AMER1, F7, AKAP3, PROC, FZD4, SLC2A12, ERMAP, PKDREJ, SLC2A14, SLIT1, RAX2, PIGH, OR13C4, FRRS1, NBPF12, ALDH8A1, UNG, TIMM10, MAGEA8, KANTR, GREB1L, SMUG1, ZNF839, UROS, SLC22A9, BMPER, LARP1B, MDN1, DPP4, SLC9B2, BLID, GARIN2, GRIA1, FMO4, CHRNE, CDC26, LYNX1, GIN1, LRTM3, RBKS, OR2B2, SMOC1, COQ8A, FAM185A, NWD2, PAN2, MRPS18A, CREB3L4, ALDH1L1, NDUFA3, MCHR1, TEF, ABHD6, KIF25, FCN2, F10, PNPLA4, FOXP2, PAGE5, EBF3, CES4A, CDHR3, SOX5, ACOT13, NUGGC, HTR3E, NR1H3, OR1C1, ZNF511, AAMDC, RFPL4A, IGSF23, OR13C2, USE1, POLR2I, IL12RB2, ITGAD, PIH1D1, DCLRE1A, TRAPPC5, MTRF1, MRPL2, OXNAD1, APOA5, DGCR6, TMEM131L, MLYCD, RAB17, LRRTM1, ADGRG7, NIT2, NDUFV2, NPIPB11, CYP3A4, DDTL, RAMP3, RAPGEF4, TRIM24, DKK4, RPUSD3, SMLR1, ENPP1, BMP10, LRRIQ3, MASP1, LIN7A, ARSL, OIT3, CCDC121, CTSL, GALE, ELF5, CYP3A7, CFAP20, ZCWPW1, OR13C5, HYAL1, ST3GAL1, PACSIN1, TMCO2, NOS1AP, THRB, SLC25A27, SLC25A52, HSBP1L1, DDX25, ACMSD, DCAF6, HRG, SLC5A12, USP31, SNRNP25, NRG4, ATP5PO, ACSM5, DHTKD1, MALSU1, SFTPD, TEKT5, ABCA10, GOLGA8O, MIA2, GGACT, MRPL39, OR52D1, SLC17A1, RELN, OR13C3, LIPT2, WWOX, ZNF302, RWDD2B, FAM9B, F11, TRUB2, SIRT4, HTR2A, IZUMO4, NEU4, ECT2L, NUP88, SAXO1, STAB2, SLC37A4, ADAMTSL3, PROZ, BCDIN3D, ABCA6, MCCC1, SLC25A26, ALDOB, DHODH, ZNF18, RHCE, SIM1, BRCA1, CHRM5, MET, COL6A6, MRPL36, PHF8, APBA1, IZUMO1R, KATNAL2, TIAM1, GSPT2, TIGD2, MTERF4, CISD3, DEPDC5, CSMD3, DDI2, WDR38, RGPD1, STRADB, MYL1, C10orf143, ACSL5, HSPB9, ADHFE1, TRPM1, PANX2, DSC1, KMO, EXOSC2, EPB41L5, UBL5, SHBG, RPGRIP1, GDF2, SCN1A, SGF29, MRPL24, DCDC1, HACD3, SLC20A2, HYLS1, ZNF658, ZDHHC16, GNRH2, TENM1, TUBA3E, PON3, GMNC, RNF181, CYP3A7-CYP3A51P, B9D1, AMZ2, SENP8, PIGP, IL17RB, NIT1, NUDT7, PEX12, NDST3, NR1I2, PIK3R4, GPC5, PCK1, NDUFA7, OR1K1, MICU1, CMC2, PDE3B, ASB12, SPRYD4, ZBTB48, FXN, GPR158, ADCY10, ABCA8, OR5AK2, C4BPB, NR5A2, RSPO2, TRMT10A, ASPA, FAM47E, CACNA1H, UBB, ACSM2B, NUDT13, LIPJ, MAG, YIF1A, GCGR, PIN4, SMIM2, KLC4, BOK, TAF6L, ACVR2B, GTF2IRD2, C2orf92, SLC52A1, FOXD4L5, GHR, SLC15A5, XPNPEP2, CCDC38, NIM1K, GC, UGT1A3, HSD11B1, CCDC196, METAP1D, SLCO1B1, CYP2C19, SLC1A2, UBQLNL, STAR, MTMR4, CMYA5, CLCN5, GCNT2, GPHN, CENPN, PPP1R10, LSM3, HGFAC, ZBTB5, MT1HL1, CUTC, MRPS33, NQO2, TMEM116, MASP2, CES5A, KYAT1, OSTN, PON1, DLG2, UXT, DPPA4, PPP6R2, SYT9, SALL4, RDH5, IMP3, ASTE1, TTC38, HTR6, SLC17A2, OR2AE1, NBPF11, PCSK1, CES1, SLC16A4, ANG, GBE1, FAM151A, PEX19, MEIG1, TRPT1, HMOX1, SCN9A, CPB2, SMPDL3A, NLRP14, MPG, ADCY1, NDUFA12, FAM13A, CECR2, NPRL2, HSCB, PRR22, CYP4F3, UAP1, EPB41L4B, NEU3, CFAP52, ENO3, ST7, INVS, ADGRG6, LRP2, POLR2C, PATE4, DERA, PID1, CNBD2, TMEM18, TAS1R1, TLCD4-RWDD3, LYSMD1, ITPR2, AQP6, GRM8, CYP2B6, SEPSECS, UQCR10, CDC14B, AIMP2, NLRP9, FANCL, IFIT1, SH3BGR, DNHD1, WEE2, CDH23, APOH, LCE2D, DSCAM, WDR72, CYP17A1, MGST2, UNC79, ST3GAL6, FAN1, SFXN2, FGGY, ACOX2, TDO2, IL20RB, AFMID, POLE, CBS, ADGRA3, GFM2, CATSPER3, DMC1, TMEM126A, CFHR3, OSBPL6, MROH2A, MYOM2, RMND1, CYP4F8, ACTN3, SLC8A3, SOAT2, WDR97, IFT46, SPTBN4, PPID, IDH3B, CIMAP1D, DCT, ABCB7, UROD, XYLB, SYCE1, MTHFD1, RAD54L2, COLEC10, ADPRHL1, CLEC4G, ASGR1, USP30, SOD1, AHCY, NAT1, CYB5D2, SHMT2, TARS2, LGR4, NKAIN3, TSHR, LDHC, H3C6, SELENBP1, ASB4, FRMD7, GDF9, PHYHD1, FH, BANP, IL3, PDK2, DNAJC19, MPHOSPH9, TECTB, GFRA1, ART4, COL28A1, STARD5, OR13D1, CLRN1, PQBP1, EIF4EBP1, TMCO6, ZMAT5, ACER1, ACP6, GLS2, MRPL37, HSD17B3, INO80B, FGFRL1, RXRG, TNN, ENOSF1, COG8, ASXL3, LRRC39, ADCYAP1R1, GALNT14, AOX1, ORM2, ZNF214, PLA2G12B, SMCO3, ZHX3, EMC4, CYP2D7, NT5DC3, STOML2, OR13C8, RBMXL2, AMDHD1, SLC6A13, GRB14, KCNJ8, PDE4DIP, PEX6, SLC9C2, CCR8, NDUFV3, ALG8, S100A1, F2, MRPL46, AMY2B, ACADL, UGT1A4, RABEPK, SPATS1, IDNK, KLHDC3, GPX4, HSF5, PSD4, MTUS2, TULP2, CNGA1, HSD3B2, CALML6, SLC6A16, EPM2A, DEPDC7, RNF130, CLPP, NME4, PDIA5, BHMT2, SLC16A1, COL25A1, C4BPA, GCKR, MOCS2, ZNF546, AHSG, CPLANE2, ZNF594, CWH43, RAG1, MYH3, ATF7IP2, RAB37, SLC5A9, RGS7, FOLH1, ZNF19, TESK2, SIRT5, GOLGA6D, CEP43, CFAP47, KLHL13, OR2A4, CMA1, RXFP1, GARNL3, MAT1A, PCYT2, PRDX6, CTPS1, CAMK1, THYN1, FABP2, CHKB, WDR74, PLAC8L1, LENEP, KCNH7, CENPV, APOF, SDR39U1, IL6R, FBXO40, ART5, PJVK, LIAS, ROPN1B, PPM1E, CLRN3, SYT10, GPLD1, BTBD16, ECE2, SYT1, UQCR11, ABHD18, APOM, WDR88, MAOB, PLPPR1, OR13F1, GOLGA8R, NEIL1, TIMD4, CHRM2, PATE3, CYP4F12, CNKSR3, DHRSX, SLC25A18, KLHL33, DAB1, MIX23, MRPL53, CASQ1, SH3RF2, CLEC4M, PHKA1, MYO16, ATRNL1, PLG, TECR, CYP2J2, LOC391322, ADAD2, HAX1, HACL1, HDAC3, NCKAP5, GPT, WDR59, ZNF470, CCDC17, ZNF181, MOCOS, ZSWIM3, MYH7, GJB5, CFAP161, CFAP70, CNDP1, EPHX2, GALK1, CPN1, ZNF577, SLC22A25, PLAAT2, AGMAT, CLCN1

Column: 41467_2019_11004_MOESM2_ESM.xlsx-Profile_23-Unnamed_2
Caption: patients (N = 92) with different disease stages including normal liver (Normal, N = **1**)  Supplementary Data 1
Genes (1014): BTD, ZNF32, ALDH6A1, CCL23, SYDE2, SNAPC5, ATP23, APOBEC2, SPSB4, NDUFA11, TPD52L1, CYP4X1, OCEL1, NXPH1, NIPAL1, GOLGA8S, TCEA3, TRAPPC3L, RGSL1, ACAT1, HS3ST3A1, CCDC106, AMT, FAM53A, COX6A2, SERPINA5, DNAH6, SERPINF2, GNAT1, ZNF232, SIVA1, TCP11, MORN4, ESD, KCNN2, KANK4, AMHR2, ANKRD35, LRRC3C, ASIP, AGXT, DHRS4L2, POLD2, PHGDH, CCDC150, NDUFB7, ASB9, TH, SEC14L5, ECHDC2, MAPK8IP1, ACSS2, LIME1, HAUS4, AGBL2, P2RX6, MGMT, SLC34A1, COX6A1, DPY30, DNAJC28, MME, ALDH9A1, TIPE1, F9, PANK1, LUZP2, AMBP, DNASE1L3, SLC25A38, TBX6, OR13C9, MAST1, MMACHC, CLYBL, MRPL32, ACBD5, DBH, HAO1, AKR7A2, BCAT2, RAD51AP2, ACTRT3, SLC25A20, LRRC2, CFHR5, SULT1E1, ADAMTS8, GPR146, SNAP47, PTGDR2, SFXN1, CFHR2, ZNF229, GNMT, DPYS, NDUFS4, PAQR9, STIMATE, ST3GAL3, TMEM220, REN, MTFR1L, RMND5A, AFP, THAP3, SPTBN2, QDPR, FAM229B, GBA3, GMCL2, PECR, CRPPA, TENM2, TTLL2, MRPL14, FMO5, HSD17B7, ABHD1, CCDC73, DIPK1B, PGAP2, C8B, RNASE13, ZNF582, ADH1A, TAF7L, PEG3, CCNB3, ANXA9, ZNF446, CYP46A1, DIO1, SERPIND1, NODAL, TRPC5, SPP2, DGKB, SIRT3, TMEM42, LYRM1, BLOC1S1, R3HCC1, SLC38A4, TMEM256, ETNK2, DHRS2, MPND, MAP2K6, KBTBD11, RARRES2, RSPO4, ABHD14A, PEBP4, TCEANC, PPIF, MRPL23, CXCL14, SDHAF1, DCHS2, SKAP1, FUT5, SPDYC, TPPP2, EVA1A, BOLA1, GRHL3, HEY2, HNF1A, NYNRIN, MMAB, CTAGE1, CXXC4, COQ3, CYB5A, MRPL54, HMGCS2, CD244, ALDH7A1, MPDZ, LCAT, THNSL1, HDHD3, CBR1, BPHL, EHD3, PIPOX, MRO, PKLR, SULT1A1, GOT2, GLYCTK, NRK, SLITRK6, MAOA, NRL, PACSIN3, KLKB1, PAIP2B, TMEM120A, NREP, DGAT2, ZMYND12, PRPSAP1, SHF, HIBCH, ATAD3C, GOLGA6C, JAKMIP2, HAPLN4, PXMP2, SMO, PBLD, PCP2, SERPINA7, FADS6, ANXA10, GNE, ESR1, GSTZ1, NAAA, UNC93A, RDH16, CNTLN, SLC26A1, DPF3, GPR61, IYD, NUDT4, PACRG, HCAR2, CYP4V2, SLC16A2, ACADSB, SUCNR1, GAMT, PRIM1, CAMK2B, DYNLT5, ARHGAP20, LGSN, CR1L, STK16, RPA3, LAMTOR2, ABCC11, CLEC1B, MEIOB, GRIN2B, PRXL2A, ADH1B, TRAPPC6A, KBTBD12, MRPL40, F2RL2, FITM1, TNFSF10, CA2, RFPL4AL1, SLC25A37, ANGPTL6, NUPR1, GLYATL3, CCDC69, GPER1, CYP2A6, ZNF772, TTC6, EBP, FANCC, SPINK9, PLCXD1, MLXIPL, CCDC190, GLUD2, ZFAND2A, SLCO1B3, CDNF, NDUFC2, ZNF429, AMN, KIAA2012, RMDN2, CYP27A1, THAP7, IDH1, HEATR4, SLC47A1, RD3L, ZNF30, SORD, GALM, KLF12, NUDT6, SLC2A2, AZGP1, SLC25A13, RHBG, SLC22A10, TMPRSS6, SLC22A1, PRLR, GNPNAT1, UROC1, USP18, HSD17B14, KCNH6, ETFDH, DCST1, ACSL6, SLC13A3, TMEM97, UGT2B17, CUX2, GLUD1, PMEL, ATPAF1, HADH, NUDT5, ACY3, REEP6, ZGPAT, FMO3, IVD, MEGF10, SPATS1, THRSP, FBP2, CDADC1, HCN3, MB, CD200R1, DDO, SH2D6, CYP7A1, H4C3, TP53AIP1, FAM162A, BCKDHA, DOLPP1, SCRN2, TMPRSS4, ZP1, IL1RAPL2, TSPAN33, PLD6, BHMT, NOTUM, ALDH1B1, CBLN3, FSD1, TFR2, ZG16, TSPAN7, CRYL1, SSTR1, SLC10A5, MRPL20, MSRB2, DDIT4L, SULT2A1, ELAC1, A1CF, OXER1, ENHO, BCL2L10, ESPNL, GCHFR, DMGDH, SC5D, AKR1C4, TTPAL, RNF128, DDC, BBOX1, TEX30, ALDOC, PHLPP1, SRD5A2, JAGN1, SCGB2B2, OR51Q1, DECR1, GJC3, CCL16, ALKBH7, SDHB, UGT2B28, HAGH, KBTBD7, B4GAT1, APOL5, ARID3C, MYRIP, DNPH1, CTSF, ACSM3, TCP10L, ADGRA1, CYP1A2, SPX, EI24, NMRK1, SLC39A8, CPNE6, CA14, PIGV, MPC2, SPDYE4, BOLA3, SPIC, SLC46A1, SLC25A48, COBLL1, RAB26, CDC14C, MREG, ADK, ST13, FAM163A, ACOT6, AQP11, CPED1, TMEM86B, H2AC20, TM6SF2, AGXT2, ZNF385B, TAF1L, AKAP6, CES3, FAM184A, PKD2L1, FEZ1, TMIE, ACAA1, PRKAB2, ANGPTL3, LDHD, PGLYRP2, CAT, PEX11A, C8A, GSTM4, ANO1, SERPINA6, CYP2C9, CYP39A1, ERI2, SLC6A12, CFP, ERICH3, PNP, LRFN5, CLTRN, TTC36, SLC6A1, OPRK1, HAO2, SLITRK1, ABHD15, SWI5, TANGO6, ZNF804B, ALG14, ZNF680, HSD17B13, ADIRF, MACROD1, ZNF572, TRPC5OS, THOP1, TTC23L, OTC, SLC3A1, ZPBP, ABHD14B, TAF5, COMMD1, TSSK3, PRADC1, FXYD7, LRP3, SDC2, CETP, CTNNA3, CYP51A1, LRRC45, AIG1, PLA2G1B, FOXRED1, ATP6V0E2, PGA5, CYP4F2, ASCL2, MUSTN1, SIGLEC11, GOLGA6B, ATP11C, TLCD4, ACOT1, ETNPPL, TUBE1, PRSS53, PARP16, CLEC3B, TOM1L1, SOWAHB, HOGA1, SLFNL1, ADI1, PPP1R1A, ARK2C, DHRS12, CCDC15, VWCE, SLC31A1, PCBD1, NDUFAB1, FDPS, EHHADH, MRPS15, BLVRB, DNAJC12, N4BP2L1, GLYATL1, LPA, FGFBP2, GLYAT, HSD17B10, ADORA2A, MROH7, GASK1A, PPP1R3E, FAAH, NKAIN3, ACAD11, XDH, ADRB2, DNAJC25, MZT2B, MARCO, TCAIM, MSRA, NR3C2, CEACAM20, HINT2, MRPL34, SUOX, ELP6, CYP3A43, ELFN1, TM7SF2, CHN2, AOC1, CA5A, LRRC55, LRRC28, SMIM19, SFXN5, EIF5AL1, SRD5A1, ICAM3, TRAPPC2L, OR51I1, SHMT1, RAD54B, LMX1A, FAM149A, CFAP126, JMJD4, NADK2, SMIM1, SLC17A8, CYP2A13, GSTA4, BDH2, LNP1, SULT1A2, CCDC28A, RORC, TNNC2, LHPP, PSMA2, CYP26A1, TF, KLB, TMPRSS11E, RGPD4, KLHDC9, FCN3, SIGIRR, CTH, HMGCL, PHYH, DBI, ZNF425, TMED6, LSS, ENPP3, PRPS1, LY6E, C6, CNBD1, ZYG11A, NDRG2, XG, RITA1, SELENOO, GRIN3A, HEXIM2, TAPT1, POLE2, PIWIL2, NAA38, CFHR4, SYCE2, SLC29A1, SLC23A1, CIMIP2B, PGM1, CYP2C8, PLIN1, HSDL2, L2HGDH, PMS2, TMEM143, NDUFA13, PABPN1L, PHF7, SP7, ROGDI, FAXDC2, IQGAP2, CCDC167, DHFR, LRRTM4, GATB, AQP9, RPP25L, GRTP1, HIRIP3, SEMA4G, TMEM272, ALDH5A1, GDPD4, KIF6, VCF2, ASPG, PPP3R2, NEURL2, MDGA2, MRPL57, AFM, GRAMD1C, FETUB, PEX10, ANAPC11, TKFC, PRB2, APOC1, MYO15A, ECI2, PDXP, SEMA6C, ADRA1A, ZNF599, DHRS4, RIDA, PMF1, TMUB1, PGRMC1, HSD17B8, FTCD, HSD17B6, CDO1, POMC, ADH7, ASMTL, NDUFA2, ECSIT, ACSM2A, ELAVL4, LECT2, ECM2, PNPLA3, CRADD, CLDN14, EEF1AKMT1, MLIP, CYP4A11, ABCC9, SMIM14, IL17RC, CALR3, NTHL1, BCHE, PSAT1, MRPL55, GLOD5, GAS2, OARD1, RTL9, IDO2, DPYD, FXYD1, MMUT, COPZ2, NDUFB10, TGFBR3L, KLHL32, HAAO, RUNDC3B, IGFALS, NMNAT3, SETD9, TMEM14A, IGFL3, CHRNA4, LBX2, FADS2, CATSPERZ, PCTP, SLC41A2, GCAT, MEP1B, EBPL, NAT2, NECAB2, UPB1, PCYOX1, PCCB, F13B, LGI1, RBBP9, SERTM2, DCAF11, MCEE, NDUFB11, SLC38A3, LTK, DBT, CCDC152, OVGP1, GLRX5, PLGLB2, EPHX1, LRRC75B, COX5B, NR1I3, CLDN19, BSN, SLC35F4, ADAMTS13, CARMIL3, TMEM192, SLC10A1, CDA, PEX11G, PTPRR, HJV, HEPACAM, VSNL1, SEC14L2, FUOM, POLR2F, RIPOR3, SLC22A24, TMC3, NOL4, MED11, CYP2E1, MYCL, DRD1, HBD, POLR2J, OGDHL, TAFA2, KIF1A, GEMIN6, KLHDC2, DGCR6L, DNMT3L, CCT6B, IL13RA2, ZFAND2B, GCDH, GIPC2, BRIP1, COQ10A, KHK, PCOLCE2, H4C4, ALDH2, HPX, CBLN2, SLC28A2, PSTK, ABCG2, SLC67A2, MOGAT2, CRHBP, SERPINC1, ST8SIA3, PTRHD1, GYG2, RTL4, DCLK3, SEC11C, NUTM2F, ETFBKMT, PCK2, ADRB1, ERP29, KIF22, IGFL2, TTPA, GATM, SERPINA4, CLDN15, CYP4A22, SSC4D, TFB2M, PVALB, GPD1, QPRT, SLC2A4RG, ZFP1, UCK1, DEFB108B, MTHFD2L, ACVR1C, C10orf67, LRRTM3, AADAT, CRB1, ARHGAP42, CD180, GJB1, PLA2G10, MOGAT1, RALGPS2, CFHR1, TMEM25, SLC7A13, SLC27A2, PEMT, CCN6, SLC39A5, ADGRV1, ADH6, NHLRC1, GPHRB, ECHS1, PCGF1, PNMA6A, PLIN5, SLC35G6, ATOH7, LIPC, CACNG1, DHRS1, CHAD, SLC13A5, COX14, ZNHIT1, AKR7A3, ETFRF1, SLCO4C1, MBNL3, TADA1, ISOC2, CYP1A1, CCS, ECM1, DAO, LGR5, FAM186B, FTCDNL1, F8, SNTG1, TMEM38A, RFC5, RGPD3, AGL, ALAD, SUV39H1, UBAP1L, UGT2B7, TMEM52, STARD4, ACSF2, THNSL2, GPR88, ADH1C, ADRA2B, PRB1, VIPR1, ACAT2, USH2A, SURF1, CD5L, GCSH, BCKDHB, GSTA1, RANBP3L, GLO1, AKR1D1, SLC25A10, MROH8, CTNNBL1, COL20A1, GBP7, COQ5, STARD10, CMTM8, TTR, HIBADH, COL26A1, ITLN1, CYP2A7, AVPR1A, KCNE2, GPAM, FZD9, CYP2B6, FAM227B, KCNJ10, NBPF20, SCIMP, XAGE3, ZNF324, TSPOAP1, AQP7, NDUFB9, TSLP, OR10J5, PMM1, PNPLA7, VMO1, NRTN, SUGCT, BDH1, MATN2, CMBL, THBS4, MT1B, IL27, AGMO, ASCL1, ANKRD24, HSD11B2, KGD4, NET1, GRHPR, SEC14L4, MAPDA, GYS2, KCND3, F12, B3GAT1, FCGR2B, SLITRK3, SCNN1D, SACK1D, HYKK, WNT2, RND2, SAT2, SHD, ZFYVE19, ADGRE1, AR, RAC3, IL11RA, KLHDC10, SARDH, ADH4, DSG1, CRAT, ACACB, RBP5, PCSK4, ACADS, DCXR, COMT, MFAP3L, ITIH1, DBP, DPM3, SLC27A5, GOLGA6A, SERINC5, NIPSNAP1, ASPDH, SPATA25, GSTA3, MACO1, SCG5, RGN, ABAT, IGFBP3, FAHD2A, HPR, SEC14L3, ASCL4, ASAH2, UTS2, GSTA2, CCNB1IP1, REG4, RAPGEFL1, GPR17, GSTA5

Column: 41467_2019_11004_MOESM2_ESM.xlsx-Profile_0-Unnamed_2
Caption: patients (N = 92) with different disease stages including normal liver (Normal, N = **1**)  Supplementary Data 1
Genes (221): CSRNP3, RFESD, MED30, DDX19B, PTCHD3, MAEL, STAC, SACK1A, PDCD1LG2, PITPNM3, USP51, HLF, ATAD2, CLXN, DOK6, GRM2, BBOF1, KRT73, SLC25A2, TIGD3, POLR2J2, VIT, CD1E, PMP2, H3-5, P2RX3, RASGEF1C, CNKSR2, POU6F2, DCST2, EDARADD, FAM76A, RAB33B, TRHDE, CYP3A5, KLF15, TOR1AIP1, LIFR, RD3, CNST, PER2, CNTN1, SCN11A, FNIP2, IL1RAP, RASL10B, SLC5A7, NCAM2, MT1E, KCNK16, CNTFR, GCNT1, CSDC2, FERMT2, ARRDC3, FAM180A, PTN, MT1G, ZRANB1, PDE2A, XKR4, SPATA22, VIPR2, PAX5, CLEC9A, EGFLAM, PCDH10, RPS10, OR51B4, NPR1, SLC9A9, PPP1R1C, CAMK2A, CD226, NSA2, ZNF350, NKAIN2, OPCML, CNR2, CNPY3, PRELID2, ARHGEF26, MS4A6A, LYVE1, NDNF, CENPC, HSPA1L, PLEKHF1, KCNK5, IGSF10, NUDT16, PTPRT, ING1, FBXO4, PLPP3, PPP1R3G, ASB13, ARHGEF4, ASB11, SLC19A2, PCDH11X, ENPP6, SGCZ, CADM2, TNFRSF17, IGF1, KRT85, ID2, TNNC1, MACROD2, GJB3, NT5C3B, PKIG, NR0B2, GIMAP5, HOMER2, HERC5, MT1H, SLC31A2, PPM1K, ZNF879, CD274, ZNF534, RNF125, PRAMEF2, CLEC4F, REPS1, LHX2, EMILIN3, MYO1A, MT1F, SCN2A, CFAP74, CCDC178, ST6GAL2, EDA, BRINP1, FBLL1, GREB1, CD4, SCGB3A1, EYA4, CDH8, ARSK, CBLN4, TCEAL6, DRC5, SCN3A, P2RY13, NPY1R, A2ML1, RNF152, INA, TAFA4, HORMAD2, MS4A6E, MAN1C1, FGF20, GLP2R, GPN3, KNSTRN, VIL1, NUDT10, DEFB132, CLEC4C, GRIK3, MYT1L, NACA2, PCDH15, PEG10, KRT1, NCR1, CLNK, FCER2, SIGLEC6, PXDNL, SLC16A9, LRP1B, SPOCK3, ZNF540, EFCC1, WNK3, MYOC, NRXN1, SPINK13, NKAPL, CLC, EPHB1, RCL1, KLHDC1, VN1R1, EMP2, CD1B, RASL11A, ALKBH2, CYSRT1, NLRP11, CAPN14, L3MBTL3, PCSK2, DLGAP2, FBXO15, PTPRB, SCARA3, MSLN, FGF10, VCAM1, KCNK17, ATOSA, LTBP1, OAT, PCDH20, FUZ, POTEF, RDH12, MXI1, CRY2, RPL30, PCOLCE, ADPRM, NPR3

Column: 41467_2019_11004_MOESM2_ESM.xlsx-Profile_12-Unnamed_2
Caption: patients (N = 92) with different disease stages including normal liver (Normal, N = **1**)  Supplementary Data 1
Genes (80): FREM1, TTLL6, RPS17, HDC, MYOT, LGI4, AASS, ATP6V1G2, CAMK1G, RP1, TSKU, BMP3, TENM3, DNER, ART3, GPAT3, WBP2NL, HNRNPCL2, TNR, NPIPA5, BEND4, POTEI, BTNL2, TRPM3, MYH8, SNX31, PLPPR4, GFRA3, TRPC3, RIMBP2, TMEM37, FNDC9, USP54, DHX35, MYH13, BEAN1, PCDH9, GPHA2, CIART, PI16, AMOTL1, FCER1A, SDS, ACTA1, EPHA7, TAS2R60, ATXN7L1, PCDHGB1, ZNF98, ASS1, KCNC2, ARMC12, ROBO2, SLC16A12, ZSWIM5, ORC2, KIAA1191, CNTN5, ANGPT2, DCPS, SORCS3, MYH2, HCAR1, TRDN, MIOS, AMY2A, BRINP2, IGSF1, RIBC1, IL1RAPL1, SETSIP, OR1L6, COL11A2, KIAA0408, TMEM132B, BMP6, CCDC87, CACNA2D4, NANOG, TUT7

Column: 41467_2019_11004_MOESM2_ESM.xlsx-Profile_29-Unnamed_2
Caption: patients (N = 92) with different disease stages including normal liver (Normal, N = **1**)  Supplementary Data 1
Genes (1099): GPC4, ITGB6, CHRDL2, KCNJ5, CXCL1, GABRD, TREM1, YWHAZ, SLC44A3, ICAM4, NEDD4L, EOGT, SH3BGRL3, ROR2, MMP9, FOXJ1, BEST3, STMN3, ACSL4, TEX11, PAPSS1, OR51E1, MFSD2A, HEG1, ATP1B3, UBASH3B, ARHGEF10, SLFN13, F2R, SNPH, SUCO, PLCD3, DPYSL2, TMEM132A, STC2, OXTR, SPTLC2, FGD6, PCDHB13, SLC6A11, CLHC1, HLA-A, ARL14, DAB2, RBM3, BICC1, DDX5, CPD, RHOF, FGF1, NTNG2, SLC11A1, SCD5, ANXA2, QPCT, PTGFR, PDGFA, KLF5, ALDH1L2, EPAS1, ADCY4, TMEM164, PDGFRB, EPB41L4A, PARVA, PLEC, SHISA2, GSDME, TMSB15B, COL5A1, ITGA6, TJP1, PACS1, SLC28A3, IKBKE, CCL11, ABCA3, TUBB3, CAPN11, GLDN, HASPIN, MC1R, SOD3, EGR2, CACNA1E, WIPF3, METTL24, ERVMER34-1, DLGAP1, ADGRG3, CNKSR1, ARRDC4, ANKRD18B, DNAH9, FGF19, NPTX1, CD59, MYO5A, B4GALNT3, SERPINB8, A4GALT, VGLL4, SWAP70, PLXNC1, BMP8B, TM4SF1, KIF21B, CAPN9, KCND1, NIPAL2, CD24, ATP11A, KPNA4, DNM3, NUMBL, PIWIL4, EMILIN2, BIRC3, TMEM123, SEMA3E, KEL, LGALS3BP, ARHGEF5, MPZL1, BSG, PLXNA3, LCN2, DIRAS2, SIK1, LHFPL2, MTCL1, INHBB, PDP1, ATL1, EEF1A1, S100Z, SMARCA4, SINHCAF, TTC39A, THBD, ARHGAP1, CAMKK1, CDKN2B, TNFRSF8, CRYBG2, TMEM52B, SFN, SMAD5, SHC3, ALDOA, ZC2HC1A, GALNT13, NR1D1, EPS8L1, TGFA, NUFIP2, COL4A1, PYGB, GRM6, GLIPR2, RASGRF1, B4GALT5, RANGAP1, PFKP, TAFA5, CD177, DGKH, PPRC1, WNT2B, LTBP2, ISG20, EPHB2, BAMBI, TESMIN, JAG1, SLIT2, DLGAP4, CATSPERB, CLDN4, SGIP1, GRK3, FHDC1, RASA3, WSB1, CYP2S1, MAGEE1, TTC9, ANKRD33, PRAG1, VDR, PHIP, SLC5A8, ARHGEF38, IGFBP7, GJC1, MFSD6, PCLO, CLTC, CADPS, MSN, LPCAT4, TINAG, ENDOD1, RGS4, LAMC3, SHISAL1, CST2, BACE2, OSR1, OR2A7, LASP1, SOBP, LDHA, TSSK1B, COL5A2, LPP, PSG9, BLVRA, TPM1, FAXC, BAIAP2L2, TMC7, SEL1L3, COL11A1, SULF2, RRAD, TLN1, LAMA2, RPS6KA2, FAM135A, ITGB1, PALLD, PLEKHO2, COL1A1, PDE10A, ATP2B4, SH2D5, RAB36, NAV1, AIF1L, ACKR1, PKHD1, SUSD2, MCOLN3, IGSF9B, MSI2, FAIM, PTHLH, CREB5, MCTP1, KCNF1, TNFRSF10A, NLGN3, CTHRC1, TCEAL9, MOXD1, DEGS2, PSORS1C1, GRN, SYNJ2, BICDL1, COMP, DNAH5, PLXND1, KIF3C, NIN, TMEM151A, INKA2, LYPD5, FMNL2, ACKR3, IGSF3, PDZK1IP1, TMEM144, ASIC2, JUNB, SH3RF3, ETS2, SCG2, ALOX5, NCEH1, SESTD1, SYK, KRT81, SMARCD3, EFNA5, CCN4, SPHK1, DMBT1, IFNGR2, COL4A5, P3H4, AAK1, FOXP3, LRP10, DNAH7, ZNF385D, CREB3L1, ITGA3, GIPR, TNFRSF1B, HSD3B1, FLNA, MGAT5, KLK10, AP3B2, PKP1, CD109, DNAJC6, GJA5, TMEM59L, NALF2, CD300LB, GCNT4, CXCL8, MRTFA, PCDH17, CFTR, PROSER3, LAMC1, NFASC, DAGLA, ORAI2, GPC2, PIAS3, TRPV6, SPSB1, CPZ, MYO3A, PCDHB2, ITGAV, KLHL29, LUM, ATP1A1, IFITM3, MMP14, PBOV1, HCN4, HID1, QSOX1, GPR176, ELAPOR2, SLC4A11, CALM2, SPTA1, RASD1, PLXNA1, DCDC1, TMSB10, TMEM200A, LPL, LIMK2, PRTG, ARMC9, FRMD6, TACSTD2, PTGIS, SEMA3G, SLC25A24, GABRE, ITGB8, EIF5A2, MUC3A, HAPLN3, MDFI, SHANK1, NETO2, LAMP3, SHC1, VSIG2, IL27RA, KRT8, NES, CCL28, MXRA8, GPNMB, BATF, SOCS1, MAP6, TMC5, ALPK3, SACK1B, NECTIN4, ZNF280B, SYT13, PROM1, ENTPD1, GALNT15, ARHGAP22, HES2, KLHL25, FLVCR1, DOK3, SLC35F3, IL6, CACNA2D1, DOC2A, KRT23, LGALS3, GAL3ST4, SCARF2, PODXL, SULT1C2, ADORA1, DACT1, ZDHHC13, SSC5D, ADAM10, FAM3C, MUC13, KRT17, HSPA12B, CH25H, ADGRA2, OSMR, RAB8B, WFDC2, STXBP4, KSR1, TLCD5, COL4A2, TMBIM1, RASGRF2, PEA15, FAR1, HOXA3, CACNA1F, FUT2, PIEZO1, SLC30A2, RNFT2, GCC2, NRG2, GRAMD1B, RALGDS, NALCN, CPNE7, PERM1, PTPN14, LYPD1, RAB3B, STON1-GTF2A1L, AQP1, MAP4, PTPRE, PROCR, ABCC1, DACT3, ADRA1D, UCHL1, MMP3, FGF13, DBNDD2, MYO1C, UAP1L1, PLSCR1, RAPGEF5, S100A10, KIAA1549, LOXL2, RHBDF1, ANXA5, SEMA7A, TNPO1, DLAT, NRSN1, SULT1C4, THBS2, RAP2B, LPCAT1, IFT80, CCR6, RASSF6, SLC22A15, GNAZ, ADRA2A, VPS13C, TIAM2, IL33R, EFEMP1, MRC2, GPRIN2, TIGD4, LAMC2, ETV4, EREG, AGFG1, WLS, MATN3, UNC13D, MAP1B, APLP1, TEKT2, LMCD1, CRP, NRGN, HSP90AA1, MYOF, MAGEL2, UACA, PEAK1, TOGARAM2, ASNS, GLI2, FAT1, MMP7, MDK, AP1M2, FAM3B, NFAT5, CALR, ACSS1, TMEFF2, TRAM1L1, ZPLD1, CDC42SE1, VMP1, SLCO2A1, BTC, GLI1, MGAT4A, RHBDF2, MYO1D, PKDCC, CLIP2, DYNC1H1, RHOC, CLEC5A, HDAC7, ESRP1, SUB1, FUT4, CHRNA1, EEIG2, FOXL1, LENG8, PLA2G7, MYH9, ULBP1, TBX18, DOCK5, DCLK2, TGFB3, FBLIM1, GRAMD1A, FAM222B, GPC3, LRRC63, ABR, RTN1, IFNGR1, GRID2IP, RAP1GAP, DNAAF3, GPX3, SLC7A1, CEP112, ANTXR1, BCL2, TNFAIP8, NCR3LG1, TAOK1, NCAM1, CLDN11, GPR173, FHL2, PLP2, CIB2, LAMA1, COL6A2, PKM, ACTN1, IGFN1, VWF, RTL8C, VCAN, DCX, SBK3, CHRNA7, SAMD13, PSG1, ODC1, FOSL1, S100A6, TMEM51, DNAJC10, DDI1, PNMA1, TGFB2, FAM227A, CDH6, DNAH2, WNT10A, ABLIM1, CEP170, RNF145, GOLPH3, NKX2-8, RAP1GAP2, RASGEF1A, PDGFRA, GRHL2, COL3A1, NALF1, B4GALT1, BICD1, TMEM165, STK32B, LFNG, LXN, NPDC1, PLAU, ADGRB2, ASAP1, LGALS9, MACC1, SERPINB1, RHPN1, BDKRB1, RASAL2, FAM110D, AANAT, CLDN10, PCDHA7, KNDC1, HECW1, CDKL4, PADI2, SNTB2, ZNF541, STXBP5, FOXQ1, ANXA8L1, DDR1, NEURL1B, PRDM6, ANKRD50, KCNK15, MAP7D2, AKR1B1, LZTS1, GPX8, SLFN12, F13A1, KDM5B, PCDHB6, RAB3C, PMEPA1, JCAD, MNMIP1, TEAD4, MINK1, LUZP1, AEBP1, MELTF, DPEP1, LEPROTL1, HSPB6, SERPINE2, TMEM156, LPAR3, HOMER3, RRBP1, PRR7, TNFAIP3, CLEC11A, FNDC1, LAIR1, PLEKHN1, KCTD10, EPHA2, STAT3, ADAM9, CCL26, PSORS1C2, DUSP6, GLIS3, STMN2, IFITM2, PAPLN, CTSC, MYEF2, UBE2Q2, GSR, TMEM185B, NCDN, FZD2, FAM167A, RASEF, IER3, MRAP2, LOXL1, ANXA8, BMAL2, OSBPL7, MAP1A, MGAT5B, KIF3A, TRNP1, SPA17, MYO15B, GALNT6, UBD, DZIP1L, FJX1, KSR2, ITGA2, PCDHA10, PLA2G2A, CORO1C, CD93, CACNB3, SPTBN1, MALL, LOXL4, RAB11FIP1, SPRED3, CABIN1, ADAM19, SBSPON, TRMT9B, ANKRD1, FHOD1, GPSM1, B4GALNT4, MYCN, TANC1, DSG2, ANOS1, SULT1C3, EXTL1, ARHGEF17, PCSK1N, COL1A2, THY1, SRRM3, COL22A1, KIAA1549L, ADPRH, CSF3R, RGS9, MYL12A, LIF, ZSWIM6, RNF182, MN1, LRRC1, GPRC5B, SH3PXD2B, PRICKLE1, KRT15, TSPAN15, GDPD3, STC1, HAVCR1, SLC24A5, LAMP2, KCNJ11, FTH1, MYO5C, KIF26B, PLEKHG1, CAPN2, PIP4P2, NFE2, FA2H, SOD2, COL8A1, FGF7, ISLR2, NCF2, EMP1, CD44, DEFB1, TRPM2, STING1, SLC75A1, EPHA10, YBX3, PLEKHG2, LITAF, SRGAP1, CD248, NPTX2, BCAS4, SCEL, CHSY3, TANC2, EIF4G2, CDC42EP5, PSTPIP1, LHX6, DBN1, JUN, EPS8L3, BCAS1, CXCL6, SLC37A1, RAB11FIP5, LIPH, WASF2, CCN1, GAS1, KRT86, AACS, OLFML2B, MEIS3, SFXN3, SYNDIG1, TRIM8, DRC11, CALD1, NECTIN2, IL4R, TMPRSS3, SLC38A5, MICAL1, CSMD2, GNB3, IGSF22, FCGR2A, FNDC3B, JPH1, CHD3, EHD2, AFAP1, GEM, ZFC3H1, CHST11, CASK, HGF, ANXA4, S100P, EHD4, DMKN, ATP6V1B1, CDK18, RBMS2, SLC26A2, TGM2, FSTL3, TMEM178B, SLC7A6, TMEM87B, DPY19L2, DHH, DUSP18, RBPMS, ICAM1, CD58, LOX, PRAF2, MSC, POU4F1, PTGFRN, CD34, LRP8, FBLN2, SON, LDOC1, ST6GALNAC4, CGA, NOTCH3, FGD3, ACTB, SULF1, NCOA7, CCL2, GALNT18, SYNE2, PECAM1, TPM4, IGSF5, FRMD5, PLPP2, TC2N, HSPB1, CACNB1, HIP1R, HAS2, DYNLT2B, CHST1, ITGB5, FHAD1, NEFL, FANK1, RSPH1, MAML2, DUSP5, CCDC112, SLC51B, MID1, GSN, GAS7, ANGPT1, TP53BP2, SLC9C1, ANXA3, TGFBR1, SLC38A1, SRPX2, PAPPA2, AK8, MCTP2, CDKN2A, SERPINE1, GGT6, MAPKAPK2, MCEMP1, CAMSAP2, PSG4, SLC35F6, CAPN6, SLC30A7, JAG2, GXYLT2, KCNQ3, B3GNT3, TM6SF1, MST1R, ZC3H12A, FLOT2, A2M, RNF24, RAB3IP, RUNX1T1, ZNF469, CXCL5, GABBR1, AHNAK, SPP1, EPHB6, PTK7, KRT7, DISP3, TGIF1, SPTAN1, JPT1, RASAL1, PTGIR, ELOVL7, SLC39A10, ANXA11, ALCAM, DAB2IP, MTHFD1L, ARHGEF3, VASH2, PRKX, SEZ6L2, MTCL2, HACD1, CRIM1, IMPDH1, SDK1, DCDC2, CCDC102B, LDLRAD2, TMEM201, EHBP1L1, GOLGA7B, UNC13A, BCL2L1, TNFAIP2, POF1B, ZNF714, FBXO41, ENAH, S1PR2, PLTP, VEPH1, TIMP1, ACSM4, ABCC4, GPRIN3, ARHGAP27, KIAA0930, CYP19A1, NIBAN2, HKDC1, PCSK5, RAC1, TRIM40, ENPP5, MEGF6, BTG2, PVRIG, MCF2L2, SACK1E, STX6, PTGS2, ARNT2, IGF2BP2, SLFN5, BIK, SLFN11, ANO4, STK39, CTNNA2, CCN5, OSBPL3, HS6ST2, PTCH1, ARFGEF3, APP, JAK3, HSP90AB1, TNFRSF10C, NEURL3, NEBL, SCN4A, CDSN, GUCY1A1, LOC728392, PAQR4, AKAP7, ADCY8, SLC4A3, FKBP1A, GALNT10, CIITA, EGLN3, KCTD17, MDM2, NRP1, MYO7B, MICALL2, MAFF, ATP8A2, PCBP3, IQCK, RNASE1, FXYD3, MVP, BDKRB2, GPR141, PLIN3, TRPV5, PRELID3A, CFAP221, STK33, MFSD6L, TNFRSF21, NCF4, HOOK3, FMN1, ST14, ARPC1B, SLC6A6, IQUB, FGL1, MYO6, TAGLN2, ITGB4, ZNF681, AMPD3, SLC12A2, DYRK2, TMPRSS13, MMP2, SLCO3A1, SPON2, GLS, BMP2, PDLIM7, TMEM158, FBXL2, ADAMDEC1, PAPPA, VTCN1, IL3RA, S100A11, NFKB2, IL18, ABLIM2, TSPAN14, PRSS22, ITPR3, CYTH2, FAM135B, DKK1, PRKAA2, EMILIN1, GOLM1, EVC2, PAQR5, SERPINA3, FMNL3, CTNND2, PLVAP, KIRREL1, DUSP4, KIF5C, FAP, PRSS16, ADAMTS2, SLC52A3, ABCA12, GCNT3
